Paper: PMC9732579
Gene lists read by software from the paper's tables and supplementary files (Rummagene). Names were converted to human gene symbols, whatever the organism studied; row order is not kept.

Column: fonc-12-897042.pdf-7-id
Genes (16): CD274 CD276 CD40 CD70 CXCL1 IDO1 IL10 IL2RA IL6R KDR STING1 TNFRSF13C TNFRSF14 TNFSF13 TNFSF14 ULBP1
